Paper: PMC12277393
Source: Rummagene, which extracts columns of genes from supplementary tables. Genes are given as human symbols even where the study used another organism, and not in the table's order.

Column: 41598_2025_Article_12433.nxml-Table_2-Area_1
Genes (5): RPS18 RPS15 RPS16 RPS13 RPS17

Column: 41598_2025_Article_12433.nxml-Table_2-Area_2
Genes (8): RPS19 RPS20 RPS26 RPS25 RPS21 RPS23 RPS24 RPS27
